Paper: PMC8423818
Gene lists read by software from the paper's tables and supplementary files (Rummagene). Names were converted to human gene symbols, whatever the organism studied; row order is not kept.

Column: 41467_2021_25011_MOESM6_ESM.xlsx-Sheet1-Unnamed_3; 41467_2021_25011_MOESM6_ESM.xlsx-Sheet1-Unnamed_9
Caption: Supplementary Data 3
Genes (40): ACACA, AFDN, ANKRD28, ARHGEF11, ARHGEF2, BAD, BAIAP2, CCDC85A, CCDC85C, CCDC88A, CGN, CTNNB1, CTNND1, DLG5, ERBIN, KANK2, KIRREL1, KLC4, LIMCH1, NUMB, PAK2, PAK4, PHACTR4, PHLDB1, PHLDB2, PLIN3, PPFIA1, PPFIBP1, RASAL2, ROCK2, SCRIB, SHROOM1, SHROOM3, SIPA1L1, TBC1D1, TJP1, TJP2, TP53BP2, TSC2, ZC3HAV1

Column: 41467_2021_Article_25011.nxml--Gene
Caption: mass spectrometry (MS), which can be recovered on avidin Sepharose in the presence of **1**  List of SILAC-enriched PAK4-proximal proteinsPAK4MLLT4LZTS2DLG5CCDC85CPVRL2PPFIBP1TJP1SIPA1L1SHROOM2TP53BP2RASSF7KANK2TJP2SCRIBDOCK7PARD3CTNND1PVRL3ZC3HAV1NUMBLERBB2IPEFR3APHACTR4DLG1ECDEPHA2KIRREL
Genes (28): AFDN, CCDC85C, CTNND1, DLG1, DLG5, DOCK7, ECD, EFR3A, EPHA2, ERBIN, KANK2, KIRREL1, LZTS2, NECTIN2, NECTIN3, NUMBL, PAK4, PARD3, PHACTR4, PPFIBP1, RASSF7, SCRIB, SHROOM2, SIPA1L1, TJP1, TJP2, TP53BP2, ZC3HAV1

Column: 41467_2021_25011_MOESM4_ESM.xls-AFDN_SAINT-Gene_name
Caption: Supplementary Data 1
Genes (181): ADGRL2, AMOT, AMOTL1, ANKHD1, ANKRD17, ANKRD26, APC, ARHGAP21, ARHGAP29, ARHGAP32, ARHGAP39, ATP5MK, BCR, CARMIL1, CBARP, CCDC85C, CCDC88A, CCDC88C, CDC42BPA, CEP89, CGN, CGNL1, CLN6, CS, CTNNA1, CTNNAL1, CTNND1, CUL7, CXADR, CYLD, DEPDC1B, DLG1, DLG5, DNMBP, DOCK7, DOT1L, DRP2, DSG2, DST, DTNA, DVL1, DZIP1, ECPAS, EFNB1, EFNB2, EFR3A, EFR3B, EGFR, EIF3C, EIF4A3, EIF4ENIF1, ENAH, ENTR1, EPB41L2, EPB41L3, EPB41L5, EPHA2, EPHA7, EPHB3, ERBIN, FAM171A1, FAM171A2, FAM171B, FAM193A, FLOT2, FRMD4B, FRMD6, FRS2, GAB1, GIGYF2, GPATCH1, HBS1L, ILDR2, JCAD, JUP, KANK2, KCNB2, KIAA1217, KIAA1671, KIDINS220, KIF14, KIRREL1, KRT10, KRT6B, KRT9, LATS1, LATS2, LIMD1, LSR, LZTS1, LZTS2, LZTS3, MACF1, MAGED1, MAGI1, MAP4K4, MARK3, MAST4, MINK1, MLLT6, NCK1, NCK2, NECTIN2, NIBAN2, NIN, NOTCH2, NUMB, OCLN, PAG1, PAK4, PAK5, PAK6, PARD3, PATJ, PCM1, PDAP1, PEAK1, PHACTR4, PHLDB2, PKN2, PKP2, PKP4, PLCH1, PLEKHA5, PLEKHA7, PPP1CA, PPP1R13B, PPP1R9A, PSMD1, PSMD4, PTPN13, PTPN14, RAI14, RAPGEF6, RASAL2, RASSF8, RNF214, ROCK1, SCRIB, SDK1, SDK2, SETDB1, SHB, SHROOM1, SHROOM3, SIPA1L1, SIPA1L2, SIPA1L3, SLC38A1, SNX9, SORBS1, SPECC1, SRGAP2, SUMO1, TANC1, TANC2, TCHP, TJP1, TJP2, TMF1, TNIK, TNRC6A, TNRC6B, TNRC6C, TP53, TP53BP2, TPGS1, TRIM25, TXLNG, TXNL1, UACA, USP54, USP6NL, UTRN, VANGL1, VPS11, WDR6, XPR1, YTHDC2, YWHAE, ZDHHC5
